Paper: PMC13580319
Source: Rummagene, which extracts columns of genes from supplementary tables. Genes are given as human symbols even where the study used another organism, and not in the table's order.

Column: v1.xml-Table_1-SYMBOL
Genes (144): ABCE1 ASCC3 ATG10 ATG12 ATG16L1 ATG16L2 ATG3 ATG4A ATG4B ATG4C ATG4D ATG5 ATG7 BCL11A CASP8AP2 CBX4 CDK5RAP3 CDKN2A COPS2 COPS3 COPS4 COPS5 COPS6 COPS7A COPS7B COPS8 CTU1 CTU2 DCUN1D1 DCUN1D2 DCUN1D3 DCUN1D4 DCUN1D5 DDRGK1 DESI1 EGR2 EID3 EYA1 GABARAP GABARAPL1 GABARAPL2 GCNA GPS1 HABP4 HDAC4 HDAC7 HERC2 HERC5 HINT1 HMG20B IFIH1 ISG15 KIAA1586 MAP1LC3A MAP1LC3B MAP1LC3C MDM2 MOCS3 MUL1 NAE1 NEDD8 NFATC2IP NSMCE1 NSMCE2 NSMCE3 NSMCE4A OTUB1 PELP1 PIAS1 PIAS2 PIAS3 PIAS4 PML RANBP2 RANGAP1 RBX1 RNF111 RNF212 RNF212B RNF4 RNF7 SAE1 SAYSD1 SENP1 SENP2 SENP3 SENP5 SENP6 SENP7 SENP8 SERBP1 SIMC1 SLF1 SLF2 SMC5 SMC6 SOBP STK38 STX1A SUMO1 SUMO2 SUMO3 SUMO4 TDG TOLLIP TOPORS TOR1A TRIM27 TRIM28 TRIM38 TRIM40 TRIM60 TRPM4 UBA2 UBA3 UBA5 UBA6 UBA7 UBD UBE2E1 UBE2E2 UBE2F UBE2I UBE2L6 UBE2M UBE2Z UCHL3 UFC1 UFL1 UFM1 UFSP1 UFSP2 UHRF2 URM1 USP18 USP21 USP25 USP43 USPL1 WDFY3 ZBED1 ZMIZ1 ZMIZ2 ZNF451

Column: v1.xml-Table_2-Gene_name
Genes (1022): ABCB1 ABI2 ABRAXAS1 ABRAXAS2 ACTG1 ACVR1B AFG2B AGAP3 AGL AICDA AKTIP ALG13 AMBRA1 AMFR ANAPC11 ANAPC2 ANAPC4 ANKIB1 ANKRA2 ANKRD13A ANKRD13B ANKRD13D ANKRD9 APBB1 APC APPBP2 AREL1 ARIH1 ARIH2 ARK2C ARK2N ARMC5 ARRB1 ARRB2 ARRDC1 ARRDC4 ASB1 ASB11 ASB12 ASB2 ASB4 ASB9 ASCC2 ATP6V0C ATRIP ATXN3 ATXN3L AUP1 AURKA AXIN1 AXIN2 BABAM2 BAG1 BAG2 BAG4 BAG5 BAG6 BAP1 BARD1 BCL10 BCL2 BCOR BECN1 BFAR BID BIRC2 BIRC3 BIRC6 BIRC7 BLZF1 BMI1 BOK BRAP BRCA1 BRCC3 BSPRY BTBD1 BTRC BUB3 C10orf90 CACUL1 CACYBP CALR CAMLG CASC3 CASP10 CASP8 CBL CBLB CBLC CBLL1 CBLL2 CBS CBX8 CCAR1 CCDC22 CCDC38 CCDC50 CCIN CCNB1 CCNB1IP1 CCNF CCT2 CD40 CDC20 CDC20B CDC23 CDC34 CDC42 CDKN1A CDKN1B CEBPB CHEK2 CHFR CHMP3 CKB CKS1B CKS2 CLSPN CLTC CLU CNOT4 COP1 CRK CTNNB1 CUEDC1 CUEDC2 CUL1 CUL2 CUL3 CUL4A CUL4B CUL5 CUL7 CUL9 CXCR4 CYLD DAW1 DAXX DAZAP2 DBT DCAF1 DCAF12 DCAF13 DCST1 DDB1 DDB2 DDI2 DERL1 DESI2 DET1 DHX16 DIO2 DLG3 DNAAF10 DNAJA1 DNAJB2 DNAJC2 DNM1L DTL DTX1 DTX2 DTX3 DTX3L DTX4 DZIP3 E4F1 EGFR EIF3F EIF3H EIF4E2 ELOB ENTREP1 EPS15 ERBB3 ERCC8 ERLIN1 ERLIN2 FAAP20 FAF1 FAF2 FAN1 FANCL FATE1 FAU FBXL14 FBXL19 FBXL2 FBXL22 FBXL3 FBXL4 FBXL5 FBXL6 FBXO10 FBXO11 FBXO17 FBXO2 FBXO21 FBXO22 FBXO24 FBXO25 FBXO27 FBXO3 FBXO30 FBXO31 FBXO38 FBXO4 FBXO40 FBXO42 FBXO44 FBXO45 FBXO46 FBXO5 FBXO6 FBXO7 FBXO9 FBXW11 FBXW2 FBXW7 FBXW8 FEM1A FEM1B FEM1C FHIT FOXL2 FOXO1 FZD4 FZD5 FZD6 FZD8 FZR1 G2E3 GAN GCN1 GGA1 GGA2 GGA3 GGN GID4 GLMN GMCL2 GPI GPR37 GRIK2 GSK3B H2BC9 HACE1 HAPSTR1 HAPSTR2 HDAC3 HDAC6 HECTD1 HECTD2 HECTD3 HECTD4 HECW1 HECW2 HERC1 HERC3 HERC4 HERC6 HERPUD1 HGS HIF1A HLTF HM13 HSP90AA1 HSP90AB1 HSPA1A HSPA1B HSPA1L HSPA5 HSPA8 HSPA9 HSPB1 HSPBP1 HSPD1 HTRA2 HUWE1 IKBKE IKBKG ILRUN IRF2BP1 IRF2BPL ITCH IVNS1ABP JADE2 JAK1 JARID2 JKAMP JOSD1 JOSD2 JUN KBTBD12 KBTBD2 KBTBD3 KBTBD6 KBTBD7 KBTBD8 KCMF1 KCNH2 KCNQ1 KCTD10 KCTD13 KCTD17 KCTD2 KCTD21 KCTD5 KCTD6 KCTD9 KDM4A KEAP1 KLF1 KLHDC1 KLHDC10 KLHDC2 KLHDC3 KLHL1 KLHL10 KLHL11 KLHL12 KLHL13 KLHL15 KLHL17 KLHL18 KLHL2 KLHL20 KLHL21 KLHL22 KLHL23 KLHL24 KLHL25 KLHL27 KLHL28 KLHL29 KLHL3 KLHL30 KLHL35 KLHL36 KLHL38 KLHL4 KLHL40 KLHL41 KLHL42 KLHL5 KLHL6 KLHL7 KLHL8 KLHL9 LAPTM4B LAPTM5 LCOR LIMK1 LMO7 LNX1 LNX2 LOC102724560 LONRF2 LRPPRC LRRC75A LRSAM1 LTBR LTN1 LYN MAEA MAGEA2 MAGEA2B MAGEC2 MAGEL2 MALT1 MAP1LC3A MAP1LC3B MAP1LC3B2 MAP1LC3C MAP3K7 MARCHF1 MARCHF10 MARCHF11 MARCHF2 MARCHF3 MARCHF4 MARCHF5 MARCHF6 MARCHF7 MARCHF8 MARCHF9 MARK4 MC1R MC4R MDM4 MED1 MED10 MED11 MED12 MED17 MED21 MED27 MED30 MED31 MED6 MED7 MED8 MEFV MEX3C MFHAS1 MFN2 MGRN1 MIB1 MIB2 MID1 MID2 MINDY1 MINDY2 MINDY3 MINDY4 MINDY4B MKRN1 MKRN2 MKRN3 MOAP1 MPND MSL2 MVB12A MYC MYCBP2 MYLIP MYOD1 MYSM1 N4BP1 N4BP2 NBR1 NCCRP1 NDUFS2 NEDD4 NEDD4L NEK6 NEURL1 NEURL1B NEURL2 NEURL3 NEURL4 NFE2L2 NFKBIA NFX1 NGFR NHERF4 NHLRC1 NHLRC3 NKD2 NLK NOD1 NOD2 NOSIP NPLOC4 NSFL1C NT5C2 NUP62 OBI1 OPTN OTUB2 OTUD1 OTUD3 OTUD4 OTUD5 OTUD6A OTUD6B OTUD7A OTUD7B OTULIN PA2G4 PACRG PAQR3 PARK7 PARP1 PARP10 PARP9 PATZ1 PAX6 PCBP2 PCGF3 PCGF5 PCMTD1 PDCD6 PDLIM2 PDZRN3 PEF1 PELI1 PELI2 PELI3 PER1 PER3 PEX1 PEX10 PEX12 PEX2 PEX6 PIN1 PINK1 PJA1 PJA2 PLAA PLK1 POLR2A POU5F1 PPARA PPARGC1A PPIL2 PPP1R11 PRAME PRAMEF1 PRAMEF10 PRAMEF11 PRAMEF12 PRAMEF13 PRAMEF14 PRAMEF15 PRAMEF17 PRAMEF18 PRAMEF19 PRAMEF2 PRAMEF20 PRAMEF22 PRAMEF25 PRAMEF26 PRAMEF27 PRAMEF33 PRAMEF4 PRAMEF5 PRAMEF6 PRAMEF7 PRAMEF8 PRAMEF9 PRDX6 PRKACA PRKACB PRKAR1A PRKAR2A PRKAR2B PRKN PRPF19 PRPF8 PRR5L PRR7 PSMA3 PSMD1 PSMD14 PSMD4 PTEN PTPN22 PTPRN PYHIN1 RAB40A RAB40B RAB40C RABGEF1 RAD18 RAD23A RAD23B RAE1 RAG1 RALA RALB RB1 RBBP6 RBCK1 RC3H1 RC3H2 RCHY1 RELA RFFL RFPL1 RFPL2 RFPL3 RFPL4A RFPL4AL1 RFPL4B RFWD3 RHOBTB2 RHOBTB3 RIGI RING1 RIPK1 RLIM RMND5A RMND5B RNF10 RNF103 RNF11 RNF112 RNF113A RNF114 RNF115 RNF121 RNF122 RNF123 RNF125 RNF126 RNF128 RNF13 RNF130 RNF133 RNF135 RNF138 RNF139 RNF14 RNF141 RNF144A RNF144B RNF145 RNF146 RNF148 RNF149 RNF150 RNF152 RNF157 RNF166 RNF167 RNF168 RNF169 RNF170 RNF175 RNF180 RNF181 RNF182 RNF183 RNF185 RNF186 RNF187 RNF19A RNF19B RNF2 RNF20 RNF208 RNF213 RNF214 RNF215 RNF216 RNF217 RNF220 RNF223 RNF225 RNF227 RNF228 RNF25 RNF26 RNF31 RNF34 RNF38 RNF39 RNF40 RNF41 RNF43 RNF44 RNF5 RNF6 RNF8 RNFT1 RNFT2 RPA2 RPGR RPL11 RPL23 RPL37 RPL5 RPS15 RPS20 RPS27A RPS3 RPS7 RRAGA RSPRY1 RTN4 SART3 SCAMP3 SCN5A SELENOS SH3BGRL SH3KBP1 SH3RF1 SH3RF2 SH3RF3 SHARPIN SHPRH SIAH1 SIAH2 SIAH3 SIRT2 SKI SKP1 SKP2 SLC25A5 SLC67A1 SMAD1 SMAD2 SMAD3 SMAD5 SMAD6 SMAD7 SMARCAD1 SMG5 SMURF1 SMURF2 SNCAIP SNX9 SOCS2 SOCS7 SPART SPATA2 SPOP SPOPL SPRTN SPRY2 SPSB1 SPSB2 SPSB3 SPSB4 SQSTM1 STAM STAM2 STAMBP STAMBPL1 STAT1 STAT2 STING1 STUB1 STX8 SUV39H2 SYT11 SYVN1 TAF1 TANK TCERG1 TCP1 TGFBR1 TLR3 TMBIM6 TMEM129 TNFAIP1 TNFAIP3 TNFRSF14 TNFRSF1B TNIP2 TNIP3 TNK2 TOM1 TOM1L1 TOM1L2 TOP2A TP53 TP53BP1 TP53INP2 TPI1 TRAF1 TRAF2 TRAF3 TRAF3IP2 TRAF4 TRAF5 TRAF6 TRAF7 TRAIP TRIB1 TRIB2 TRIB3 TRIM10 TRIM11 TRIM13 TRIM14 TRIM15 TRIM16 TRIM17 TRIM2 TRIM21 TRIM22 TRIM23 TRIM24 TRIM25 TRIM26 TRIM3 TRIM31 TRIM32 TRIM33 TRIM34 TRIM35 TRIM36 TRIM37 TRIM39 TRIM4 TRIM41 TRIM42 TRIM43 TRIM43B TRIM44 TRIM45 TRIM47 TRIM48 TRIM49 TRIM49B TRIM49C TRIM49D1 TRIM49D2 TRIM5 TRIM50 TRIM51 TRIM51G TRIM52 TRIM54 TRIM55 TRIM56 TRIM58 TRIM59 TRIM6 TRIM61 TRIM62 TRIM63 TRIM64 TRIM64B TRIM64C TRIM65 TRIM68 TRIM69 TRIM7 TRIM71 TRIM72 TRIM73 TRIM74 TRIM75 TRIM77 TRIM8 TRIM9 TRIML1 TRIML2 TRIOBP TRIP12 TRIP4 TRPC4AP TSG101 TTC3 TUBA1B TUBB TXNIP UBA1 UBA52 UBAC1 UBAP1 UBAP1L UBASH3B UBB UBC UBE2A UBE2B UBE2C UBE2D1 UBE2D2 UBE2D3 UBE2D4 UBE2E3 UBE2G1 UBE2G2 UBE2H UBE2J1 UBE2J2 UBE2K UBE2L3 UBE2L5 UBE2N UBE2NL UBE2O UBE2Q1 UBE2Q2 UBE2QL1 UBE2R2 UBE2S UBE2T UBE2U UBE2V1 UBE2W UBE3A UBE3B UBE3C UBE3D UBE4A UBE4B UBL4A UBL5 UBL7 UBOX5 UBQLN1 UBQLN2 UBQLN3 UBQLN4 UBQLNL UBR1 UBR2 UBR3 UBR4 UBR5 UBR7 UBXN1 UBXN10 UBXN11 UBXN2A UBXN2B UBXN7 UBXN8 UCHL1 UCHL5 UEVLD UFD1 UHRF1 UIMC1 UQCRC1 USP1 USP10 USP11 USP12 USP13 USP14 USP15 USP16 USP17L1 USP17L10 USP17L11 USP17L12 USP17L13 USP17L15 USP17L17 USP17L18 USP17L19 USP17L2 USP17L20 USP17L21 USP17L22 USP17L23 USP17L24 USP17L3 USP17L4 USP17L5 USP17L7 USP17L8 USP19 USP2 USP20 USP22 USP24 USP26 USP27X USP28 USP29 USP3 USP30 USP31 USP32 USP33 USP34 USP35 USP36 USP37 USP38 USP4 USP40 USP42 USP44 USP45 USP46 USP47 USP48 USP49 USP5 USP50 USP51 USP53 USP54 USP6 USP7 USP8 USP9X USP9Y VCL VCP VCPIP1 VHL VPS11 VPS18 VPS28 VPS36 WASHC1 WBP1L WDR24 WDR48 WDR77 WDR81 WDSUB1 WFS1 WRAP53 WSB1 WWP1 WWP2 XBP1 XIAP XRCC5 YOD1 YWHAE YWHAZ ZBTB1 ZC3H12A ZFAND2B ZFAND6 ZFP91 ZMYM2 ZNF598 ZNF675 ZNF738 ZNRF1 ZNRF2 ZNRF3 ZNRF4 ZRANB1 ZRANB3 ZSWIM2 ZSWIM8 ZUP1
